Paper: PMC7576283
Source: Rummagene, which extracts columns of genes from supplementary tables. Genes are given as human symbols even where the study used another organism, and not in the table's order.

Column: ACEL-19-e13242-s002.xlsx-Sperm_Age_DMRs-Symbol_l
Caption: algorithms (BSmooth and Metilene). We identified a total of 236 DMRs in sperm (File **S1**)  Click here for additional data file
Genes (166): THBS2 KHDRBS3 TLL1 GBX2 SHOX FAM133A SEMA3E NAT10 MYO18B ARF4 PPP2R5E MDN1 XPNPEP3 DET1 ABCA12 LEAP2 PBX3 BCL2L13 MMP16 SHISA7 NCBP2AS2 CCR6 DHTKD1 SMOC2 IFI30 MALRD1 ZNF211 SH3BGRL GPER1 CXCL12 TPO HS3ST3B1 IGHMBP2 ABCA7 SLC27A6 BRWD3 SDCCAG8 CDKN1A MADD DPP10 PLD5 SDR9C7 ZAN ZNF560 TAF13 RNF139 GOLGA8H TMEM200B DGKA CLEC3B VCX3A EEF1AKMT2 TRPC7 HNMT ADAR PABPC1L2B TMEM135 EDF1 MBL2 OTOS DLGAP2 RBM24 TSPAN15 CPXCR1 NXPH4 FGD4 PODN CDCA8 FRMD1 KDELR2 LIMS2 REL EFNA2 OPCML TJP3 PLVAP RPS6KA2 LMX1B ZMYND11 NUDT12 TCF3 SNTG2 EMP1 TDRD5 EPN2 TFPI GFI1B MEIS3 TMEM117 KCTD16 TP73 KIF26A EMSY TIMM13 SHC2 RAPGEFL1 GP1BB SOX8 NCAM2 SKAP2 PDLIM4 SMIM24 PIGG MKRN1 NMUR2 UNCX MRC2 UST ZNF429 ING1 ZNF644 ZNF184 ZNF438 MED15 RHPN1 NRG3 CXorf49B LRFN5 GRIN3A BCL6B WIPI2 AHCY PGM2 FAH PDE4D EDA ISL1 TPST1 CPS1 PSMA6 GRM7 WFS1 SLC17A9 BMPR2 ZNF853 PPP2R2D PPP2R3B RUMY3 ELOA2 TOGARAM2 UNC5D SH3RF2 TBC1D8B BZW1 DNAJB6 GABRA2 SLC4A2 ASMT ELANE GBP4 ATP11A API5 DNTTIP1 TMEM40 EPG5 RNF40 LILRA4 CDH18 SRSF5 SRRM1 IMPG1 UBE2NL RPL30 CMA1 JAM3 MALSU1

Column: ACEL-19-e13242-s002.xlsx-Sperm_Age_DMRs-Symbol_r
Caption: algorithms (BSmooth and Metilene). We identified a total of 236 DMRs in sperm (File **S1**)  Click here for additional data file
Genes (150): MPV17L2 PDE6B NEUROG3 TBX1 SHOX PDE4D MCTP2 ABTB2 SLC10A1 GPER1 SPOCK1 ABRAXAS2 EDA CASP8AP2 POU3F4 SPANXN1 TPO PUS10 ZNF629 RBX1 COX7B2 TGIF2LX CAND2 MARCHF10 ZBED1 RAB44 SEZ6L TP73 GNA14 RUBCN SPOPL GRIA1 FAM117B TRIM29 CRLF2 PSMG1 WDR27 GHITM SEMA3A HOXA1 NELL2 ZNF516 CDCP1 PMEL ARHGAP45 SHMT2 CIMAP1D PSTPIP2 GFI1B PTTG2 BNIP3 HTR1B TMEM72 RIPPLY1 TJP3 AHCY HMGN5 DOHH TMEM132D MYBPC3 KCNN3 DENND6A IGF2BP3 NPPC ZSCAN4 ZNF426 GBP5 BHLHE23 AKT3 TMSB4X CTXND1 PIGZ SLC4A2 CCND1 LZTS2 TTC17 SLC8A2 IRX2 BST2 FAM163A PCARE PLAC8L1 UBE2H DPP6 NFKBIA KCNU1 EPHA10 ATIC CTSG SFT2D3 FRG1 CFD CIDEA CORIN MEX3B TMX3 SRSF4 TMEM167B PELO SLC1A7 ONECUT3 CLK1 FSCB EPN2 ASB18 PPP2R2C SLC29A4 PPP2R5E LAIR1 CDH18 SEC61A2 LRWD1 PABPC1L2A DPP10 RDH16 WIPF2 CLIC4 RAB38 C14orf180 PXDN ARHGAP11B ZNF316 KATNAL2 PLXDC2 BRINP3 ZBTB43 ERICH5 MICALL2 PCDH15 TRIM7 SPOCK3 SLC22A4 DENND2A CCR6 DNM1L SLC16A13 LRRC32 TAB2 AFF4 RPS6KA2 ISOC2 PRELID2 MRGPRD HFM1 EPHB4 TTC28 UBE2C RFLNA NCAPD3 GRID2IP
